Paper: PMC8322466
Gene lists read by software from the paper's tables and supplementary files (Rummagene). Names were converted to human gene symbols, whatever the organism studied; row order is not kept.

Column: mmc4.xlsx-Sheet1-Supplementary_Table_3_Genes_assayed_in_custom_NanoString_panel
Genes (335): VIPR1, SLC7A8, PPP1R3C, COL6A2, DPY19L1, IGFBP5, RND1, CYB5R2, TNFAIP2, PBX1, BRCA1, CITED1, PKMYT1, CDH11, USP18, DNAJA4, NR4A1, PTX3, LOX, ERBB3, CD248, HYAL1, CDH1, FERMT1, SALL2, STC1, FAT1, EFEMP1, PDPN, FLRT2, VIM, LMOD1, ZNF165, TF, BOLA3, MAL, DDIT3, IRF1, MTMR14, ARHGAP33, SPRR2A, DHX16, PSRC1, CRISPLD2, PMP22, NFKB2, FKBP4, CRYAB, IGFBP6, CFH, KLHL24, TAGLN3, BRCA2, GRHL3, ITGB3, NACAD, SAP130, CDC20, FGFBP2, MYBL2, HERC6, ALDH1A2, SPARC, SF3A3, RASD2, APBB1, FN1, SLC38A3, IFI35, TK1, PPL, BAD, TMT1A, IL7R, LGALS9, ELF3, CD44, FBXW10B, KRAS, AKT1, RAB40B, DUSP8, ALDH3A2, ACTBL2, UBB, DNAJA1, SOX10, LCE1F, TMEM121, ERBB2, ANPEP, FBN1, MCAM, C1R, USP2, CA9, COL3A1, SPINK6, S100A7, CAPN5, IL6, IGF1R, GCHFR, THBS2, LEP, ZNF362, CRELD2, CDH2, RAF1, LCE3E, ROR1, CXCL8, OXTR, INHBA, HSPA1B, PSG5, PTGIS, EEF1A2, HAS2, CAVIN2, ALDH1A3, GLYATL2, ATF3, SYNGR1, CALML5, ACTA2, COL5A1, TNFRSF10D, IER2, ABCB1, ANKH, SPON1, EGFR, KRT4, KRT81, UPP1, SLC34A2, FOXM1, ACKR3, PCOLCE, IGFBP3, ISG20, STEAP4, ALDH3B2, PIK3C2B, USP39, SELENBP1, MXD1, NPTX1, CEACAM1, KLK6, CCN2, TCF7, SBSPON, PRR9, CXCL6, PDK2, CXCL3, DKK1, ELF5, REL, HSPH1, CDK19, F2R, LBH, EPSTI1, IFIT1, DHRS9, COL1A2, BGN, HSPE1, HSP90AA1, SPX, CCL20, ID4, HSPD1, BHLHA15, ARC, TCN1, VWA1, PNMA2, CA6, BEX1, ATP2B4, TNFRSF11B, IFIH1, PMAIP1, DNAJB1, TAP1, GPRC5C, MAOB, DIRAS3, ROR2, CXCL11, CYRIA, DDX50, HSPA6, EGR1, AQP5, TFPI2, TLR2, SPRR2D, DNAJB4, EPHA4, RFC3, ZFAND2A, TFCP2L1, LANCL1, MMP3, AKAP12, NUBP1, MT1F, EDN2, ICAM1, FILIP1L, COL5A2, EIF2AK2, ALOXE3, SAMD11, TENT5B, TIMP3, CACYBP, C1S, FOLR1, PDGFRA, FAM131B, CXCL5, ACP7, CCL2, PTPRC, MT1X, AEBP1, NAP1L3, SH3BP2, IL18, SNN, CD24, LIF, HSPA5, ZFP36, SAMHD1, PAEP, STAT1, UBC, HSPB8, LCE3D, HSPA4L, GATM, EFHD1, PRSS22, RRM2, PHLDB1, MT2A, HBEGF, IER3, DUSP5, AGK, SPRR1A, THY1, CRIP2, TNFRSF10B, MGP, APAF1, SLC26A2, RIMS3, TYMP, ETV1, LRP1, DCN, EXTL1, DCLK1, SH3BGR, MMP9, PDIA4, STON1, ENPP1, CELF2, OAS3, BST2, PDGFB, MXRA5, IL1A, BAG3, EPGN, ERCC3, IGSF3, IFITM1, MAP3K12, COL1A1, ALDH1A1, PI3, MX2, FOXQ1, DSCAM, JUNB, TMCC2, LY6D, CCL26, IER5, NID2, SPP1, SLC47A2, HMOX1, RAB31, GIPR, XAF1, TNFAIP3, IL33R, ULBP1, LFNG, CRTAM, CXCL2, EFS, SERPINB1, KLF10, FAM25A, SULF1, HSPA8, NKD2, PTHLH, IL1B, SHROOM2, HR, PLAT, MYLK, CHAC1, BMP6, BCL2L11, DIO3, AXL, IFI6, NEFM, BIRC3, KLF2, HSPA1A
